Gene lists read by software from the paper's tables and supplementary files (Rummagene). Names were converted to human gene symbols, whatever the organism studied; row order is not kept.

Genes (51): UBA2 ARHGAP31 DEAF1 ABHD15 RHOBTB3 RTCB STAMBP ERLIN2 ADISSP WDR75 RLF LRRC28 FLACC1 TMCC1 GABRA3 TMEM108 CTBP2 APOE SAMD14 HFE TMEM123 TMEM39B DRAM1 KCNA6 TMEM117 CNOT2 AFG2A SPRN RRP1B PIGBOS1 TMX1 MGST2 SCAF4 ACLY ZNF471 PRMT3 TTYH2 POLR2B TXNL4B NCAN ARHGAP17 EIF2AK4 GPATCH3 KLHL36 DEDD OGFOD2 AVL9 FZR1 KCTD1 DSTYK PRKAG2
Column: CAS-115-2947-s001.pdf-146-PRRG3

Genes (45): MEAF6 ABHD2 RNASET2 ALX1 CFAP90 DPYSL4 ZDHHC1 MYB TMEM107 MRPL14 NAA25 GIGYF2 SUCLA2 CREBBP KLHL29 ANKRD44 SASS6 NOXA1 IRF3 DISP1 ARHGAP6 TBCD DUSP22 SMPDL3A BCL3 SEPTIN4 SNAPIN CLDN15 SLC25A21 RBMX2 WWC2 MTERF2 MIDN KIAA2013 ST3GAL2 LRRC49 ZNF490 DOCK7 UBR7 OCRL METTL8 PRKRIP1 MTRR PRC1 DOK1
Column: CAS-115-2947-s001.pdf-147-THAP9

Genes (50): RPS25 ASB7 BTG2 AZIN1 DRC2 SBK1 JSRP1 BTBD19 AXL INTS3 ODF2 PSKH1 RMC1 AEBP2 NSL1 C7orf25 RIOX1 XYLT2 MRM2 FIGNL2 TSGA10 SGSM1 CCS SEPTIN2 ALG6 ZNF841 SLC25A29 BAZ2A RASL11A MRPL39 LRRC4 GNG12 OTOF DDIAS ZNF462 EPN1 ORC5 CAB39 GTF2E2 FOXK2 RNF115 SLC35A4 SLC45A2 TMEM150A CTH DCT GCA UBQLNL PAFAH2 QDPR
Column: CAS-115-2947-s001.pdf-148-KIF23-AS1

Genes (52): ERI3 SFXN2 GNAL RPS9 FOCAD WDR37 SCMH1 CLCC1 MED9 APOO ZNRF1 RGS11 EIF2S1 FSD1 IDS NUP62 FBXO17 FSAF1 TBCE TRIM37 GARRE1 NELFB PIKFYVE NRAS SMARCD3 DTX2 SRSF3 PML RBM48 AMMECR1 CLBA1 PLK2 SLC25A1 DEPDC5 MIS18BP1 GEMIN8 CDIN1 KMT2A PARD6B RPLP0 PIP4P1 FAHD2B EPCAM ALG13 SIRPB1 GABRR2 GALNT1 SORT1 ZNF511 ASPH RAC3 GPBP1L1
Column: CAS-115-2947-s001.pdf-149-DDX47

Genes (48): PCDH1 SKP1 NQO2 ZNF202 PCCA TERF1 PPFIA3 NOP14 GTF2IRD2 CCDC40 MCPH1 SLC25A27 B3GLCT CADPS2 TMEM178A MAP3K8 PIP5K1B KLF12 ZNF681 CMIP KCNG2 LIPG RTN3 RRM2B ZNF740 COL21A1 GINS3 SLC36A4 ATP8B1 PLCL2 GUF1 C17orf58 SPDYC SMAD7 ARL4D CHRNE ELF2 ADCY7 CEP350 NPEPPS CDC34 ZNF232 MAGEA3 DYNC1I1 DIPK1A BBOF1 CATSPERT POFUT2
Column: CAS-115-2947-s001.pdf-150-LBX2-AS1

Genes (43): TTLL7 KCTD19 RELL1 PYCR3 MTIF3 PXMP2 PDGFRL LAS1L SCAPER RGPD8 HYKK VSNL1 TATDN2 HAPLN4 TCIRG1 SHISAL2B GON4L SIRT3 DPY19L3 NF2 ANKH PANX1 COPG2 EPB41L2 CDK1 ATP8A1 CUL9 PSMB1 RTF2 LNPEP SRGAP3 DYNLT2B SPEG AOC2 TMED2 ZNF367 VPS41 PABIR3 MKRN1 NUBP1 MTURN CABYR TMEM63B
Column: CAS-115-2947-s001.pdf-151-SHLD1

Genes (42): MON1B BLTP2 SRP72 UBTD1 CNNM2 DIP2B TRNP1 STIM1 PTCHD3 PDCD6IP CTF1 GTPBP8 ABHD14B FNDC3B TJP1 EVI5 FAM171A2 SEC14L4 ZNF486 UPF3A TSC22D4 ZNF780A GPLD1 RIPK2 SCGB2B2 KCNAB1 SLC39A13 TOMM5 AXIN2 B3GALNT1 UEVLD IPO4 MAPK8 DDX18 TIMM17A ATP6V1B1 FGF2 NR1H2 XIAP MYG1 ZNF862 ATRN
Column: CAS-115-2947-s001.pdf-152-MRPS9

Genes (45): RNF170 GLIS2 EBPL ICAM4 COMMD3 CWC27 LARS2 ATXN3 GATC PECR CXXC5 SCAND1 HLA-DOB SIRT6 DDX43 ZRANB1 LYPD6 SP3 TGFB1I1 NICN1 MRPL13 CUTA LAG3 ILKAP MST1R SNX18 GABRA2 SP2 PDE4A GLB1L2 DMD SCAF8 SEMA3C NDN GRAMD2B RNF34 PTOV1 GPX3 CORO1A APC2 NINJ2 B9D1 AMIGO2 C18orf21 GSTZ1
Column: CAS-115-2947-s001.pdf-153-LOC10192

Genes (44): ATP2A1 SDK2 WDR89 SLC5A5 FIGNL1 USPL1 SPP1 PHKG1 ORAI3 C11orf96 PPP4C ZNF34 MYRF ZNF701 TMEM198 SNX4 RNASEH2A SHLD3 NAT10 SLC25A11 ADGRB2 ADM5 EXOC2 SLC2A5 UIMC1 CYB561 MAP3K13 SH3GL2 ZBED1 H2BC15 DORIP1 UST CMTR2 GEMIN4 F12 ZNF660 DENND1C PODN ZNF620 CDC27 ATP5PO NELFE RORB PDZD11
Column: CAS-115-2947-s001.pdf-154-PPIAP18

Genes (47): YIPF2 SAV1 DOCK1 OGA DMRT2 ALDH3A2 BCAR3 RGS14 TRIT1 COG2 RCL1 GCG GRM2 FRMD6 DLG3 RASGRF2 NOC3L THAP7 MTFR1L OTOA TXLNG CPEB3 UNC5CL CTSF CFAP157 LRRC7 SAAL1 NLN CRHR2 DAGLA ZHX1 ADA2 FBXO5 BROX CAMK4 SP8 VWA8 ACADS AGPAT4 KIAA1586 ACD NFKBID PNPT1 ARMH1 SLC35D1 PET117 MESD
Column: CAS-115-2947-s001.pdf-155-KPNA6

Genes (45): SLC16A8 AGPAT3 TOR1A SF3B3 ASCC2 CBX1 STIM2 CNTN1 KIF1A INPP4A CPO TMBIM1 DPP4 SLC35A2 ZNF84 HNRNPLL HSP90AB1 GNAS RNASEH2B RAB40B UNC13A RSRC2 SCCPDH BUD31 RPS5 JRKL ACOT8 RECQL5 BBS5 MSRB1 SEPTIN3 RAPGEF4 CDCA8 SSRP1 MACROD2 LSM6 TMIE EID2 XKR9 DYNLL1 GPX8 NRG2 KAT14 FHIP2A PLCB2
Column: CAS-115-2947-s001.pdf-156-DCAF4

Genes (44): TWSG1 LMTK3 ANKRD36C MSRB2 ZNF821 SEC24B MIMS2 JMJD6 LSMEM1 CITED4 NRL NUCKS1 LAMC2 TUBB4B WIPF2 ZDHHC7 ARAP1 RUMY2 JAZF1 ZNF513 DNAH2 CHAD APEH PDE6D TPPP3 MLLT3 POLG2 FERMT3 HNRNPD VPS26B CC2D2B NPAS1 SS18L2 HTATIP2 FZD1 MAGI1 DHX57 KCNV1 ZNF583 FANCD2 C2orf92 ZNF112 ZNF142 PPP2R5D
Column: CAS-115-2947-s001.pdf-157-LAMB2

Genes (47): ZNF689 FILIP1 FUNDC2 H3C13 PDP2 PPP6R1 ZFP69 TRAF7 VPS39 LRRN2 ZNF7 ZNF662 NFYC AGPAT2 RPL37A ZNF785 ATP5F1E MOB3B ARHGEF28 ROGDI HVCN1 TUG1 ATG4B SMTN BRINP2 TMEM33 N4BP2L1 FGD6 ATP5PB MAN2B2 LHX4 ARHGAP12 FNIP1 ZNF32 ADPGK SPACA6 ZSCAN22 PHC1 PIP4K2A ANKS1B MRPL51 ZNF416 NFIX HOXC12 PEX3 BTG1 RPS21
Column: CAS-115-2947-s001.pdf-158-IRF7

Genes (49): ATP11C NECAP2 RAB9B ERBB2 KLHL28 NPHP1 EIF3F CDCP1 SNN MAMDC2 PIGN DHX40 CNR1 ZBED6 VPS13A EHD4 NAA80 RUVBL2 DERL2 ATP1B2 CCT2 SRBD1 ZNF672 H3C8 SYCP2 TBC1D25 FANCC NIT1 FRAT1 MAJIN MAGEB1 CENPQ XRCC5 SLC4A11 CAPN5 EML6 WDR18 PWWP2B NMNAT3 FYN VEZF1 SV2A TPM1 MEN1 CKB OR8D1 SGTB SLC66A2 ZNF594
Column: CAS-115-2947-s001.pdf-159-UQCC1

Genes (45): COIL TANGO6 C5orf47 ZNF567 KLHL21 PIP5KL1 TTC39A TMEM53 SF3B2 CALCRL QRSL1 ZNF875 PARG GJD2 METTL14 ADK DCAF7 TULP4 CENPL ZNF470 MPDZ ANKRD34B SERINC2 CCDC51 NPM2 PRSS50 CEP162 PDE4C TSEN15 UNC50 CFAP43 DVL1 ARHGEF1 GAS1 RIPK1 SEC23IP SYVN1 ZNF132 NMU ZCWPW1 ZNF562 RPL17 WNT5B OCA2 EFNA2
Column: CAS-115-2947-s001.pdf-160-RANBP2

Genes (48): ATP2C1 PROCR VWA5A UBXN1 SYNJ2BP ABCC4 VPS26C UQCC4 CDR2 ACYP2 ZNF154 SERP2 FAR2 PGM2L1 DMTF1 ACOX3 FRG2C CCDC32 LARP1 SRC NTNG2 DUSP18 FBXW10B GPRASP1 SLIT1 TOMM20 MAVS EOGT USP12 ZNF300 ZSCAN2 DNAH5 APBA3 UBFD1 SDR42E2 GTF2IRD2 ZNF524 DCLRE1B CS KATNIP EXOSC4 NPIPB2 TACO1 ALAD PMS1 KCNQ4 MON1A SPTBN4
Column: CAS-115-2947-s001.pdf-161-TTI1

Genes (44): KIAA0586 IPO7 VANGL1 SNRK ATOX1 ADPRHL1 RAP2C RBM25 GPN1 TENT5C PIK3IP1 FAM161A TMEM216 CD24 PIGM SEMA6C CCDC30 LASP1 GUCA1B SNX11 GSDMD CDC7 FPGS SLC25A35 ARHGEF19 HSPB6 TIMM44 DCST2 RPGRIP1L H2AC11 QTRT2 PASD1 OSGIN2 TTF1 CAPN1 HDGFL2 ZNF853 SORBS3 TMEM64 USP30 NEK4 ZSWIM9 LRFN3 NRF1
Column: CAS-115-2947-s001.pdf-162-IL6ST

Genes (40): DNAJC30 ZNF175 FZD4 REEP3 IGFLR1 GRIN2B RPS6KA4 GOLGA7 FOS CHCHD4 JARID2 ZSCAN20 ST6GAL1 CITED1 TBC1D16 RBPMS2 LMBRD2 H2AC16 SPARCL1 PVRIG PPID MED12L RNF113A POLE4 BTBD10 SLC2A13 ACTR8 RPAP2 NDUFA6 ACAP1 MARK2 MRAS TRAP1 PLK3 CCDC146 TRMT13 WDR3 ARL3 TPRG1 ZNF512B
Column: CAS-115-2947-s001.pdf-163-BCL10

Genes (47): GTPBP10 TFDP1 STARD7 CHST15 ARRDC2 PPP1R3C SLC41A1 CCDC93 SPON1 CCDC71 USP37 DAZAP2 NGLY1 LACC1 KLF3 VAMP8 PANO1 SLC9A6 SYPL2 UBE2E2 ORC6 B3GALT9 BRME1 EPRS1 SLC25A46 HSPA12A DRC3 PROCA1 LIN9 FREM1 TMED6 DPY19L2 ZNF205 DOP1B GRK4 ZNF543 ANKZF1 RBBP7 IL10RB SCYL3 MAK16 PDZD2 ZBTB7B ELAVL3 ZNF17 MTMR8 GRHL3
Column: CAS-115-2947-s001.pdf-164-GALNT4

Genes (41): ENTPD4 NT5C2 PLEKHB2 CRISPLD1 PHYHD1 ECHS1 ZBTB3 CFAP68 PLGRKT SGK2 EIF1AD ACTR3B TRMO AOPEP LRRC8A SMARCE1 MYH14 NT5C3A SLAIN2 METTL4 TBC1D15 HOMER1 UBE2D2 LSM2 GPATCH8 MTMR9 MAPKBP1 ESYT2 SELENBP1 CALB1 CKMT1A ZNF575 PRUNE1 TRAM2 FANCE NDUFC2 ALKBH6 CRYL1 ZNF304 COASY GNPNAT1
Column: CAS-115-2947-s001.pdf-165-FAM189B

Genes (44): SLC26A11 IKBKB TLK1 FAM89B CCDC137 KLF14 DPH7 CCDC24 VSTM4 DLGAP3 HSPA4L HHAT POLR2I STARD8 NBR1 DDIT4 RFX2 SIN3B MECR HSD17B6 DPH6 MCCC2 PSD3 SLMAP EPPK1 DYNC1LI2 CTR9 NUDT21 HBS1L RASSF2 TSC2 SPHK2 MCTS2 SIPA1 VPS33B ACAA2 RNF121 FSTL1 ATE1 COPS2 FABP3 SPOP NECAB3 NSMCE1
Column: CAS-115-2947-s001.pdf-166-RIC8A

Genes (42): SHOC1 NKIRAS1 RAP2B SDHC ASB1 ST3GAL1 ZFP37 CYFIP1 MEIS2 LAGE3 OLFML2A BRICD5 PAFAH1B3 PLPPR3 GATD3 RPL37 ARPIN ZRANB3 CD7 MATCAP1 BRCC3 MAMSTR C1RL SMYD4 TPR FBXO7 KCP IPO8 PMP22 PPP1R14B ERN1 RNF144A CBX2 JAM3 ATP13A2 DTNA CEP43 WDR70 CD58 RAB3IP ATP9B TRAPPC10
Column: CAS-115-2947-s001.pdf-167-LOC11226

Genes (43): ZFYVE26 C19orf84 BBS1 FAABTP EEPD1 PRXL2B KCNN1 DIMT1 PIK3R2 TMC7 GAGE12J PAK1IP1 YTHDF1 MFSD8 PRR22 PGP TRRAP PPP1R8 ARMC2 MORC3 PCYOX1L SLC16A11 NMI TAF1A FAM229B CAMSAP3 ARMH3 ANAPC7 TRIM62 TMEM69 HDDC2 BAIAP2L1 NOLC1 TET3 KLHDC9 CD40 AKT3 SPDYE3 TMEM243 ZNF441 CUL2 EID3 CNP
Column: CAS-115-2947-s001.pdf-168-SNAP47

Genes (45): ATG4A KCNN4 SSBP3 CD101 DNASE1L2 AKIRIN2 BATF2 FUOM VIPAS39 SBDS TINCR PIM1 LRRC69 MRPS18C ERCC1 DYNC1LI2 FLAD1 GNAI1 CENPC EEF1E1 JMJD7 IRF2 ARL16 IDUA ZBED5 GOLGA8B BLOC1S4 DDX42 SCARF1 TMEM237 FSD2 ZFHX4 STX3 LEMD3 STOX1 IPPK HAGH DEPDC4 SCG3 GM2A ANKRD54 HSPA2 AP1G2 ZFP3 NUDT13
Column: CAS-115-2947-s001.pdf-169-H2AJ

Genes (41): RBM20 LSM14B ZNF26 SEC63 LRRC23 ZBTB40 OGFR GPATCH2 H2BC26 RPA3 GRK3 CLIP4 VKORC1 PTMS BKGD WDR59 IGF2BP2 SNX10 CACNA1H TYW1 DRC4 BLTP3A ARHGEF11 LZTFL1 AP4E1 TMEM63A DDX10 ZBTB17 PCDH18 LOXL4 ZC2HC1A RPL10 ARHGEF10 CBLN2 FBLL1 COMMD10 ARG2 XPR1 ADGRD2 BET1L PGBD1
Column: CAS-115-2947-s001.pdf-170-EIF4A3

Genes (42): PTPRD GOLPH3L GABARAP TMEM79 WBP11 ZNF677 NUSAP1 VDAC2 B3GNT9 ZNF691 PRPF40B ERFE MTMR7 TOM1L1 AMZ2 H6PD SYTL1 AMN1 LRGUK MED30 MTRF1L CCT6B ESYT3 NEMP2 TSR3 RFX1 MRGBP CASD1 SPATA25 ABT1 C5orf63 RHNO1 FANCL MKS1 PRR14 ULK4 NKAIN3 OCIAD1 IMPG2 SEMA4A PPIE ABCE1
Column: CAS-115-2947-s001.pdf-171-JDP2

Genes (41): DCDC1 MELK LIF ZNF296 AAAS PHF8 KNL1 CACNA2D2 TASOR LTBP4 SLC19A2 SLBP GKAP1 ARL2BP FAAP20 RUNX2 MIB2 PRPS2 ZFR2 LAMA5 SNAP29 PHF7 CLCN2 DCTN6 CDK9 HMGA2 MEGF9 FAM120A KLF11 SERINC3 TNFRSF14 GRIN1 OMA1 KLHL13 RBP7 CCT4 VPS4A C2orf68 C2orf66 KCNA7 COLEC12
Column: CAS-115-2947-s001.pdf-172-USP14

Genes (47): CARMIL1 CBFA2T2 DACT1 MRE11 ATAD2B PTPRK NHSL3 ZNF888 ELK4 CCAR1 OARD1 XYLB VN1R1 MBNL2 FBXO34 GNG4 EEIG1 PIANP FTCD IGDCC3 TMEM81 KCNJ5 RNF122 ZNF316 CREB3L4 MGLL RIBC1 LTBP2 IGF2R TMEM158 ARMC10 DKKL1 CORO7 EPB41L4B ZNF207 IFFO1 OST4 UNC5C APH1B FOXO6 ARAP2 SYN3 RNF24 TSPYL5 ATP5MC2 KLLN ZNF790
Column: CAS-115-2947-s001.pdf-173-PLCL1

Genes (37): FBRS ARHGAP18 TENT5A ANKRD13C NAGA MOV10 TTC23L PXN CALM2 MAP3K20 ACRV1 C11orf98 C17orf107 IDH3A GALNT2 SLC30A7 SC5D APTX TRNT1 ISOC2 ZNF233 AFG3L2 ARHGAP23 ZNF100 ATXN2L PLAGL1 ZNF48 FAM133B VARS1 LRRC19 COQ10B EMILIN3 ITGA2B LGR5 EIF3D CAMKK2 NOX5
Column: CAS-115-2947-s001.pdf-174-FIP1L1

Genes (47): NDUFAF3 G2E3 ETFA TRIM66 CFAP69 USP21 RBM33 CCDC27 SNX32 ZNF66 MAU2 ECHDC3 CNOT6 NDE1 FEZ2 TACSTD2 IGF2 NR4A2 SPA17 PAPSS2 ERCC3 OXER1 UROD COL4A1 ONECUT2 MMACHC ARHGAP20 ST3GAL4 MRPS18A MAGT1 NSD1 KCNH3 FOXG1 CALML4 BAIAP2 CCDC149 MAGED1 TIMM22 SLC16A6 TSPAN4 EBF4 SUPV3L1 DHRS4 BMP2 SKIC3 FXYD5 ADGRA3
Column: CAS-115-2947-s001.pdf-175-ZGLP1

Genes (51): NUDCD3 GRAMD1C PLEKHA5 KISS1R RHEB RENBP GAP43 MT1F POLR2F MYH3 KLHL18 SEMA4G HCFC2 PJVK GOLGA8N PEX13 PALMD OPRL1 METRN KREMEN1 EDNRB WDFY3 TTLL3 PLXNC1 UFSP1 EID1 PSMC1 TSEN54 PSMA8 PRKCZ TMEM168 CHD3 SHISA8 KCNK6 AP2A2 PFN4 INSM2 NUDT3 VCX TRIM13 HEYL TDRP CCDC127 CHPT1 LY6G5B SUMO3 PLAUR TTC5 ZNF682 KRABD5 LARP1B
Column: CAS-115-2947-s001.pdf-176-PLIN4

Genes (48): DAPK2 CTNND1 CLDND1 FEZF1 POLR1H CCDC163 SLC39A9 TPST2 DHX35 SYNGR1 FKBP4 UBE2F CCDC17 NR2C1 NUDC TXNIP PFKFB2 KIAA1671 SNAPC2 NHERF2 CSRNP2 DAB1 ZBTB49 CHIC2 MRPS5 MMADHC MISP RPL38 SPAG8 MEIS3 CLPX ZNF793 MADD PMAIP1 ATPAF1 LIG1 KLK2 SPMIP6 E2F4 SDHB ARHGEF12 MTERF1 SLC34A3 ACIN1 BOC SLC47A1 SACK1G SLC46A1
Column: CAS-115-2947-s001.pdf-177-HMBS

Genes (51): CELF5 PACC1 NIPA1 LPIN2 UBTD2 GP1BA GRSF1 CERS4 DUSP5 COPS7B SGCE IL4R SFR1 UPF1 MYCL SARAF BLTP3A UBE4B BTF3 BLVRA WTIP RHBDL1 TNRC18 ZSCAN5A CDH6 PRAG1 ACVR2B NPIPB11 MN1 SLC25A10 THBS1 PANK4 WBP1L DCAF15 TNFRSF25 LRFN4 TRAPPC3 DNPEP GTF2H4 OXLD1 NGDN CRY2 ZNF320 SPATA6 SLC9A5 H4C12 SLC8A1 PDZRN4 CEP70 AGO1 PRTG
Column: CAS-115-2947-s001.pdf-178-DYRK3

Genes (41): RPS17 HNRNPA1 RAB42 TSEN2 PPP1R9B DGKE CRYM PLAA TRIM58 OTULIN SRSF8 BCAP29 PRPF18 DDAH2 EDC3 EED ARHGAP22 KREMEN2 TLCD1 ZNG1E PGRMC2 DUS4L CYBRD1 ZNF655 TOMM6 DLX2 SNX29 PABPC1L CAPG ATP6V1H FLVCR1 NBPF11 HIF1A CA11 MKRN2 WASF1 HSPB7 AP4M1 COL1A1 STX5 ELOVL7
Column: CAS-115-2947-s001.pdf-179-PHLDB3

Genes (45): USP31 FAM131A SS18L1 TMEM242 LRRC41 ENTREP1 ARF4 HDHD2 SZRD1 PI4K2B CARS1 CRIM1 UNC119B MAPKAP1 TCEAL3 C6orf52 PIGV C6orf136 SDHAF3 QTMAN LIPE ATG3 SDHAF2 TYW5 RNF10 SLC16A10 MAEL ZBTB7A ANAPC15 PUM1 PTN USP47 VPS8 GLI4 TUBGCP4 KAZALD1 LEKR1 RFWD3 PARVB FHDC1 BCL2L12 CDKN2A CRTC2 PSD SLC12A2
Column: CAS-115-2947-s001.pdf-180-LOC10537

Genes (41): TFCP2 EIPR1 ZDHHC9 CACHD1 CDC42BPA PTPN9 PPP1R3F ZNRF3 SMIM10L1 SBNO1 RNASEL FBXO33 GPR63 USP53 C5orf15 ANKRD28 EXOC6 MCOLN2 CMTM6 MPL FKBP8 RHOF PRORP LRRC46 ZNF544 SLC5A12 ENTPD2 SSB IFT56 ANKRD62 RPS11 LSM11 CHMP5 TRAPPC6A ATG16L1 ADAMTS1 VPS37B HADHA MAD2L1 PMVK CALY
Column: CAS-115-2947-s001.pdf-181-CYB5R2

Genes (45): ADGRL1 TMEM67 AIF1L SRPK2 SLC4A5 TMPPE ZNF404 SCX DCP2 LGALS7B RPS29 CFLAR ZNF326 DCPS CNIH2 KBTBD4 ZNF646 ZNF79 PARP3 RTL8A LYPLA2 SOX18 MAP1LC3B SLC25A21 ATP5PD FAM133A IFT27 EFNB2 PPP1R11 DKK1 CARNS1 NXNL2 NOA1 BID HNRNPA1 SMIM19 PKIG CDKAL1 PRPF39 GPR158 LAMB1 CCT6A NFKBIE CCNG2 ODR4
Column: CAS-115-2947-s001.pdf-182-LINC02822

Genes (43): ERCC8 ZDHHC11B FASTKD2 TXK DESI1 ZNF93 ABCB9 NAP1L2 GATAD2A TMEM74 TSPAN18 MATR3 HOXB3 NFKBIA SYTL4 KLHDC8B NLRC3 RPS6KA6 CAMKV NUP43 IKZF4 PAICS PHAX OTUB2 METAP2 ZC3H12B NUDCD1 MR1 HDAC7 PSD4 ISOC1 VASH1 SMS NPAT EARS2 PPARGC1B MAPK15 EML1 MARCHF3 MTIF2 TMEM254 ASCL1 CCDC18
Column: CAS-115-2947-s001.pdf-183-CYP27B1

Genes (49): MYH2 C1orf174 ANK3 PLK4 EAF2 AP1M1 CHST6 EIF4EBP2 BTN2A2 SPATA6L MRPS22 HNRNPA3 USP20 PI15 KIAA1143 THAP10 PAOX NDUFS2 SYCE1 THAP6 SKIC8 PAXX NOXO1 ALG1L2 C4orf33 PCDH9 TEP1 ZNF709 USP10 FBXW9 APBB2 C1QL3 ZNF16 SMN1 PPP1R12B NPFFR2 CARNMT1 ZSCAN26 FANCM DFFB DSN1 ZIC4 LZTS3 RSPO4 RHPN2 UBAC2 KTN1 LRRK1 PLAG1
Column: CAS-115-2947-s001.pdf-184-MIR210HG

Genes (48): BTBD6 SEPTIN6 RELT TNPO3 PRMT6 HABP4 CUBN PLXDC2 TRIM2 DNAJC7 ZNF774 MRPL35 CCDC102B DRC9 SYT1 MYH7B ADRA2C TXNRD3 JADE3 CFD COLEC11 C6orf120 SOX13 ANKRD9 SPSB1 INPP4B SSC5D PRCD THAP3 HECA HIF3A PHACTR2 AK8 ZCCHC24 CPT1C CCDC28A MYH11 NHSL1 RAP1GAP RS1 NEXN ITFG1 BCAS2 LCN12 TENM2 C3orf62 DNAJC6 ACTG1
Column: CAS-115-2947-s001.pdf-185-MTX2

Genes (49): TOX4 FAM227B POLR2J LMF1 GIPR SULT4A1 EPM2A PLXNA3 AKT1 SFXN3 MLYCD MATN3 MAPRE1 PAXBP1 BBS7 THG1L EPHA5 COL23A1 KLC1 NDUFA1 PRR5 NSMAF GGCT GPR15 SACK1F ZNF70 ZFPL1 C19orf12 FAM193B ZNF550 SLC11A2 WWOX FTSJ1 SLC29A4 FAM111A USP32 ZNF714 CSNK2B NPIPB4 ZNF234 ZNF350 TMEM128 ZC3HC1 TMCC2 PGM1 ALG11 MESP2 UQCC6 SNX7
Column: CAS-115-2947-s001.pdf-186-PCDHB

Genes (47): ZNF813 POLR2G SYCP2L THRA RAET1G GRHL1 PEX39 EXOC8 GPX7 MICAL1 CXCL12 HCLS1 LRRC31 MID1 EFCAB6 JAKMIP1 RDH13 SIL1 RPP30 TMPRSS5 CDCA7L MRPL45 CDC42EP2 ESRRG COMMD2 TTC19 ZNF280D ZNF225 LTAP1 SELPLG ASPHD1 PTRH2 NDUFB11 ZFAND3 PITPNB ZNF3 PRKAA1 PTX3 ZIC2 EPHA6 RPUSD4 SPTLC2 ACSL1 CELF2 DCAF13 NCAPG MAML2
Column: CAS-115-2947-s001.pdf-187-BTNL2

Genes (43): MED28 ANXA7 BAHD1 PPP2R5E NIPSNAP3B GLT8D1 ACSS2 CASTOR1 NUPR1 TTC23 CREB1 IQGAP2 IPO13 ZNF222 ANP32A TFAM SEMA4D ZNF425 USP35 DHRS12 FGFBP3 VAV2 EDARADD FOXE1 NHLRC3 WNT10B ARL4C APOBEC3F NMT1 DSP GLG1 ACAD9 RSU1 H1-0 AAR2 MBD6 NFU1 ZNF160 SUSD3 ERLEC1 SRGAP1 CCT8 KCTD7
Column: CAS-115-2947-s001.pdf-188-CNTNAP3

Genes (47): HRC GNAO1 CPPED1 HDDC3 NIF3L1 HSD17B7 GVQW3 ENDOD1 CCN1 MEMO1 SUMO2 CDK5 TOMM7 ZNF764 TICAM1 DDIT3 NUP160 CLDN6 INPP5F ABCG2 TBC1D2 ACO1 FABP5 ROBO3 ECI2 CES3 VPS26A CPEB2 TRPT1 FAM216A PRCP MAPT PER3 TRMT10A FAM43B GMIP TIMM29 TIGD2 VPS37A PHLDA1 ZNF266 PPFIA1 DHX16 FAF2 ACHE CTNNAL1 ZNF782
Column: CAS-115-2947-s001.pdf-189-B4GALT5

Genes (46): CLTCL1 UBIAD1 GNG11 THOC1 TMPO TBC1D1 C11orf24 MATCAP2 SH3BGRL2 DDX25 INPP5K RTL6 SYCE2 DOCK5 ANKRD13D BEX3 DCBLD2 NFKB2 PCDH20 ATP5F1A LMO3 ARHGAP45 CCNF ARL4A CRYAB IDNK STK17A CIAPIN1 ASB6 MED1 SMCR8 SPATA24 SPEN DAPK3 PAGE1 VANGL2 BRPF3 IL18 SNW1 SYCE1L MSANTD2 CENPU MAPK1 ZC3H3 AIG1 PWP2
Column: CAS-115-2947-s001.pdf-190-OVCA2

Genes (45): MFNG E2F3 ZNF502 DHX58 SKIC2 TBL1X ZNF417 PROB1 FGGY MMD ANKRD34A ERG28 CCDC107 DENND11 MRFAP1L1 FAM171B EIF2AK2 CHST2 HYCC1 C5orf58 MTMR10 EPS8L1 MOSPD1 PARP6 STX8 LRRC75A HMGN3 FBXL13 FOXO3B BOLA1 TRERF1 FHOD1 CPSF7 ANO5 TSPAN33 MRPL23 MED6 ZNF19 PRPF4 TERF2 PMF1 KBTBD6 ITGAD DPEP2 TTC21A
Column: CAS-115-2947-s001.pdf-191-SNIP1

Genes (46): ASAH2B MCRIP2 LTB4R NXT2 SNF8 PRSS35 MYO7A ORC2 PALS2 PDGFD TRIM35 PEMT CACUL1 NIPAL2 AKAP8 ZNF45 EHMT2 NSMCE2 EFCAB14 PCID2 ACVR2A NSUN2 PDGFA ZKSCAN4 EIF5AL1 BMP4 PPP1R13B SGPP1 ZNHIT6 PTCH2 MOB3C NRP1 ZNHIT1 BFAR GNAI2 UBE2M MINPP1 PPOX ATP6V0E2 MRPS15 ITPR2 PALS1 MSRA CMTM8 CERK LRIG3
Column: CAS-115-2947-s001.pdf-192-MIR3667H

Genes (45): NXF1 EIF2B4 ACP1 KIAA1217 PTF1A ZNF143 C19orf81 POFUT3 CAMTA2 MVB12B ITSN2 ABHD8 AIRIM ARFGEF2 ACBD6 UBE2D1 KIF20B MXRA8 PPP1R15A CDC16 FHIT PSMA5 DRG2 FST PAPOLA MTFR2 CCDC50 REPIN1 PRRC2A INTS13 PRDX3 SPDYE6 NRIP2 CWC15 RASSF1 SUPT5H MAN1A1 CRTC1 TTC12 RCBTB1 SRPRA PSMC3IP ZCCHC4 WDR17 SLC6A16
Column: CAS-115-2947-s001.pdf-193-DCLRE1A

Genes (37): TIMM10 BAHCC1 MGAT2 VGLL2 LARGE2 WNT5A HSDL1 TRDMT1 RBBP5 ELP2 TBC1D10B RECK YJEFN3 LMBR1L ANAPC5 IPO5 CCDC159 ITGAE ALOX12 TTK GSPT2 KLF2 C6orf47 MTCL1 WASHC5 CRY1 CT45A10 SOX15 POMK ZXDA GNL3L FBXO27 RALA TMEM186 FECH JMY GMEB2
Column: CAS-115-2947-s001.pdf-194-JMJD4

Genes (43): TIMM8A ELMOD2 NOXRED1 BCL9 ISCA1 GTF2IRD1 VMA22 CXADR NRP2 TRNAU1AP MICALL1 NSUN4 FAHD2A SVIP LAMP2 SNAP91 LPAR1 CHD1 GTF2H2C WDCP PNP VPS28 MICAL2 GJD3 THSD1 ZNF529 UBN1 SDF2 RTEL1 SSU72 MRPL20 ZFYVE27 FLII KCNK1 IFI35 TSLIG3C UVRAG DCAF17 ABTB2 SNCB ZNF43 FBXO42 PHF12
Column: CAS-115-2947-s001.pdf-195-AP1M2

Genes (50): GALNT10 CIART RHOD COQ5 NDUFV1 CRYZL1 MLH1 CDYL2 GMEB1 ZNF442 TMEM100 PLRG1 IFITM1 SNCAIP SNX33 SYNRG CPQ BLOC1S1 THAP11 GPR146 MTO1 KCNE4 GPR162 SLC30A1 DNAL4 DHX29 COA8 HDHD5 AK7 REXO4 STAT6 KMT2C TLNRD1 RAD51B MMRN2 CPA4 KCNS2 C14orf132 RFNG VHL GNB1 ZNF687 FCRLB CASP7 KLHL2 HJURP MARCHF1 BRD7 USP36 BAMBI
Column: CAS-115-2947-s001.pdf-196-CUL1

Genes (45): RAVER2 MED22 NTN3 NT5C3B PLS1 FARSA UNC13D MAP7D1 CDIP1 HPS5 LMOD1 FAM20A MALSU1 LPXN GFER THUMPD2 ZBED4 GTF2H3 GMPR2 TNFAIP3 AMMECR1 WASHC2C EMC9 DOLPP1 RAB3B CEP83 ZNF484 YEATS4 INTS7 TMEM144 ZNF526 TSLIG3B SCIN CIZ1 TMEM87A GNAZ BBC3 ASIC1 UTP11 AHSA1 TMEM170A ATP6V1E1 DEPTOR CLCNKA C4orf50
Column: CAS-115-2947-s001.pdf-197-ACTRT3

Genes (40): ASTE1 NHLRC1 B4GAT1 BLMH NUBPL CLIC3 HS3ST3A1 TAFAZZIN KCTD10 HECTD3 PSMB8 GRM4 PEX11A SELENOT TXNDC9 GPRC5C RAG1 UBQLN1 CARMIL3 ACTR10 PODNL1 TMBIM4 ENTPD1 TRMT2A C12orf75 TUBB1 KDM5A NAA35 ZNF517 CHMP7 GPT2 MED23 ACOX1 AP1AR UBXN10 TMEM86B SETD1B PHF21B AFAP1L2 TAOK3
Column: CAS-115-2947-s001.pdf-198-KPTN

Genes (44): RILPL1 SLF1 HOMER2 REM2 GRIN2D POGLUT1 SHANK1 SFXN1 AVPI1 NAB2 BPHL NPRL3 KLHL17 PTCH1 CCDC9B PLEKHA7 WDR73 CHRNA7 EXOC3 CCDC71L CHMP4A SEMA5A EHBP1L1 CDCA4 AZIN2 USP5 ARID5B MAP9 CHRNB2 ATP2A3 PRKACB GFOD1 STXBP4 ZNF684 ZFYVE19 ZNF534 ZDHHC4 ARHGAP31 HEXIM2 CDH26 PRPF3 PRXL2C MYH9 MDH1
Column: CAS-115-2947-s001.pdf-199-BSN

Genes (48): VPS72 EFR3B TNS3 GPR157 FRYL RBBP4 ARF5 ZNF652 MYO1H ZNF236 DOCK4 MAT2B USP15 RUNX1T1 DBNDD2 SLX4IP C2CD4C S1PR2 PRSS16 PRMT2IP TMEM248 COX7A2L STEEP1 PCCB RTL8B UCHL3 YWHAH ARL1 DEXI KANSL2 MARCHF9 ARFIP2 PTK7 ZNF385D VLDLR LYPLAL1 ZNF596 SLC5A9 PXMP4 TRMT6 MRNIP MERTK CATSPER2 SERPING1 VCF2 EPHB2 ZMAT1 VRK2
Column: CAS-115-2947-s001.pdf-200-ODAD3

Genes (51): XRCC4 PPP1CC LRP11 ZNF341 TCEANC KCNC2 CSTF3 ANXA6 CETN2 GPN2 SNX17 PPFIBP1 GXYLT1 SEC61A2 ZNF343 UMAD1 S1PR3 EIF3J ACACB SLC38A9 THAP1 RAB5B SOX2 RINL SPIN3 MTLN MCM8 MAP3K4 CD46 MVP LRRC27 ZNF443 CATSPERG UQCRB FGD3 VTI1B MARK3 CLK1 BMPR2 MBNL1 NUP37 PNMA6A HLA-G DDR1 ZNRD2 RNH1 ASNSD1 NAXD MED12 ZNF710 QSER1
Column: CAS-115-2947-s001.pdf-201-PSME3IP1

Genes (48): MEGF11 IMMT TBC1D22B OCIAD2 MYO9B CDC50A CLMB NABP2 IL17RD XPO7 MSMO1 SLC12A6 SLN SEC14L1 TMEM267 CCDC134 CHRNB1 SLC39A8 CCDC90B CALCR AARD TMEM127 PRSS53 EPB41 FRAT2 SEMA3A NKTR GOSR2 PIGH TYK2 KCTD12 FOXH1 ZNF664 C2orf15 SLC7A8 TBC1D22A GALT RPS2 LBHD1 ZNF578 KIF13A ZFYVE16 BEND3 PXDC1 SMARCC1 ADCY5 ZNF467 ZHX3
Column: CAS-115-2947-s001.pdf-202-SH3BP4

Genes (44): MCF2L SPMIP2 FDXR NBPF20 KCNIP3 SLC15A4 COCH C11orf42 SLC38A6 DNAJB4 ITPRIP ZSWIM7 FSTL3 IARS1 KRABD1 ZNF329 TNIK BCR SAMD4B SMIM45 RCN2 KIFC2 WHR1 TSSK3 PPP4R1 NDUFB5 LYN CCM2L LNPK TMOD4 LBX2 PLD2 SIX4 B4GALT6 CNST SLC13A4 TMEM60 NPM1 SLITRK5 CFAP298 BACE1 APEX2 TFEB SLC25A28
Column: CAS-115-2947-s001.pdf-203-ARPC5

Genes (45): CPLX1 CTIF SLC22A17 LARP6 PKD2L1 ZDHHC12 ZNF777 IL12A CGRRF1 SULF2 RBM8A ACBD7 MALT1 PCARE TMX3 MASP2 H3C2 CCNK PHF5A ABI3BP GAGE2A GPR135 MCF2 MRPS30 BRSK2 SMC3 TRPC1 ZNF430 SLIT3 POTEH RGS16 MREG SLC60A2 LRP4 EFHD1 ZNF552 SMAD3 TBCK MLXIP AGAP1 DPP9 RPS27A KRABD3 TIMCC CCNL2
Column: CAS-115-2947-s001.pdf-204-NKIRAS2

Genes (41): ABCB1 METTL16 FAM24B PGAP1 MISP3 TRAF6 FANK1 REP15 AEBP1 CFAP410 GAK C1orf198 PDE12 NUAK2 ATF6 SRRM2 ST3GAL3 MAP3K5 PAG1 PCSK1 PFDN4 ANKRD36B ZC3H7A CELF4 AGAP2 NOP53 KMT5A RITA1 TOR4A NAA20 FKBP10 KIF2A KPNB1 DDB1 SHB RPL41 PTPN6 FGF12 ANAPC13 MAP2K7 SOX4
Column: CAS-115-2947-s001.pdf-205-ITGA9

Genes (42): CPSF3 DENND5B ZNF595 RIMOC1 HLCS UMPS HMOX2 PTHLH SEMA3D CIT PSMD4 CHIC1 GOSR1 EPN2 POP1 GTF3C1 RUNDC3A MBLAC2 TMEM240 MAGEE1 TANGO2 NDUFAF5 RPL35 PLEKHH1 FUBP1 DCC DIAPH2 COMMD9 GPAM ARX PPP1R26 PARP12 QRFPR MYLK HSD17B8 MICU1 GJC1 MADCAM1 DNAH17 SLC35G1 FAM114A2 TANK
Column: CAS-115-2947-s001.pdf-206-LINC01139

Genes (51): CITED2 RFK EIF2S2 CARD9 BNIP1 TMEM236 YWHAG DDB2 TNFRSF19 TMEM260 TTC9 SYF2 OXSR1 STAP2 FBXO8 MDH2 NADK2 ZSCAN16 TRIM36 OSCP1 ZCCHC17 GSKIP RUFY3 SLC27A2 HSPE1 SLC45A3 TIGD1 GPN3 RANBP3 FLYWCH1 SLC23A3 TBC1D8B SLC6A11 PSMD3 FCHSD1 MAB21L1 MAN1A2 PDE6A USF1 TP53INP2 GARNL3 PER2 FTCDNL1 MRPL15 OOEP LINS1 UTP25 NDEL1 QPCT TVP23C PTCD3
Column: CAS-115-2947-s001.pdf-207-DEK

Genes (41): RYR1 RUSC2 ZNF586 BCL2L13 GRTP1 METTL21A CCZ1B ZW10 SMDT1 SMIM30 DNMT3A FRMD5 AKR1C1 STX1B ATF5 PTPN1 ACVR1 VCX3B POLH TRAF1 BLVRB SON KDM4A ASPG MITD1 AFG1L PYGO1 BBS9 SESN1 TOP3B POLN SENP3 FAM227A PHF11 RAB12 POLR3A POC5 VASP ATXN7L3 DNAJC19 TGIF1
Column: CAS-115-2947-s001.pdf-208-CSAG1

Genes (48): ITGB3BP PIP5K1C THYN1 B3GALT4 API5 C18orf32 DNM2 LCA5 RASA3 NOL9 GRB2 MZF1 PLEKHO2 GMFB WRNIP1 CAPZB TMEM38B PIP4K2B CDC14B PAF1 GAGE1 BCL9L KCTD13 CMC4 DUSP16 PKDREJ UQCC5 HPS1 ARPC2 MTHFR GDF9 CREM MAGEH1 STEAP2 CCNE2 ZNF653 ZNF519 MBOAT1 TP53RK ATR ATAT1 TEX11 EXOSC8 IFIT1 TRIM59 LDB1 ZNF836 FAN1
Column: CAS-115-2947-s001.pdf-209-SNX19

Genes (48): ZNF487 MYH4 FBXL2 MRPL32 TAMM41 CCDC122 STAT1 ARSD BICDL1 TEAD4 CWF19L2 ASS1 TMEM47 IZUMO2 ZNF433 PIK3R4 TIAL1 DERA PDHX SCN2A NOAZFP TFE3 RPS15 BCLAF3 TSPAN31 NPIPB12 XAGE1B ZNF83 SCFD2 RAD51D RAPGEF2 CLN8 COX19 TMA7 NDUFA12 LYL1 GBA3 RGL2 MYO1F C16orf86 NDUFA7 SPICE1 ZNF410 DPPA4 CLN5 LDLRAD4 TEX22 AKAP10
Column: CAS-115-2947-s001.pdf-210-CASP6

Genes (43): LHX6 NOTUM IGL GOLGA4 SCN1B LMO4 PIGC TGOLN2 CEND1 HDGF MS4A15 C16orf95 NTN1 CNBP ZNF587B PBLD ECD APOBEC3B BACH1 C1QL1 NIBAN2 SH3D19 LRR1 OCLN CCNT2 HAAO VPS50 PIK3C2B BRI3 TXNDC5 SLC25A14 CAD RBM39 STX4 SPATA2 TBC1D3E MED11 KCTD2 ZBTB46 HECTD2 TSLIG3A ITPKC NUDT5
Column: CAS-115-2947-s001.pdf-211-LOC10192

Genes (39): EMILIN1 SLC13A5 GNPDA2 WDHD1 ANKRD53 DHRS11 MUC8 ZNF445 ANKFY1 HPRT1 AP4S1 RAB9A RPAP3 TXNDC17 PHLDA3 CCDC80 ADAT2 GRIK2 APOL6 GSTM3 DNAAF5 SEL1L3 RTF1 MRPS16 TBCCD1 ATG4D PTPN3 SPATS2L EDA2R BTF3L4 CKMT2 PRTFDC1 RCOR2 FAM219A SLC7A3 TRIM68 MINK1 MYH8 SRCIN1
Column: CAS-115-2947-s001.pdf-212-LOC10798

Genes (45): LCNL1 MRPL36 WDR83OS RPS28 SRSF5 CDC25C MRC2 ANKRD37 DUS2 CTNND2 SND1 NAGS GNL3 ARF3 RMP64 HAUS2 HCN1 POP5 ADCY1 RBBP9 LRIG2 DCAKD POLR3F TGFB1 RASA4 GASK1B ZRSR2 SSBP2 GDPD3 LRRC39 UPRT DDX27 ST3GAL5 ST8SIA5 MRFAP1 OGT PITX2 PPIL6 UTP6 SGO1 POP7 EFNA1 RAB31 CKMT1B EMC1
Column: CAS-115-2947-s001.pdf-213-MANBA

Genes (39): RHOU AGMAT B4GALT4 CYTH1 PLXND1 CNTLN NPEPL1 CRAMP1 RTN4IP1 ANAPC2 CGREF1 HGH1 SHROOM2 ZBTB8A ZC3H14 ZSCAN23 TTPA PRICKLE3 ADAMTS1 MEIOB PCDH12 C19orf53 MVK MRPL46 BTN3A3 N4BP2 ATXN7L1 ENTR1 MRAP2 HGF KIF7 PTGES3 MAP3K11 GBF1 NCOA6 SYNCRIP DEF6 CHCHD1 BOD1
Column: CAS-115-2947-s001.pdf-214-PRICKLE1

Genes (47): SMAGP CGB7 CRADD CMTM4 DPAGT1 FSTL5 TRAPPC6B SHARPIN TRIM39 ZBTB48 PCP2 RBIS FUCA1 NOP10 GAA VSIR SNAI3 SUPT16H MOV10L1 MICAL3 CCSAP ASNS PPM1M RPTOR SRRM3 RPL18A PIP4P2 DUSP3 SERF2 TASOR2 DNM1L ARHGAP4 MADCAM1 C20orf144 HIVEP3 EXD3 PRKN BSDC1 GLI1 ZNF587 NKPD1 UCKL1 IFT57 LSM4 AGFG2 WNT3 ZWILCH
Column: CAS-115-2947-s001.pdf-215-ERICH6-AS

Paper: PMC11462941 (part 3 of 4)
